Paper: PMC9627384
Source: Rummagene, which extracts columns of genes from supplementary tables. Genes are given as human symbols even where the study used another organism, and not in the table's order.

Column: CNS-28-2090-s001.docx-1-Name; CNS-28-2090-s001.docx-1-Name_1; CNS-28-2090-s001.docx-2-Gene
Caption: FDR Q < 0.05. The involved clinical characteristics of patients were summarized in Table **S1**  Appendix S1  Click here for additional data file
Genes (32): CXCL1, CCL22, CCL27, CCL26, CXCL14, CCL28, CXCL16, CCL25, CXCL9, CXCL5, CCL5, XCL2, CCL18, CCL8, CX3CL1, CXCL2, CCL14, CCL21, CXCL6, CXCL13, CXCL12, CCL13, CXCL10, CCL19, CCL20, CCL4, CCL2, CCL3, CXCL11, CXCL3, XCL1, CCL17

Column: CNS-28-2090-s001.docx-1-Chemokine_Receptor_s
Caption: FDR Q < 0.05. The involved clinical characteristics of patients were summarized in Table **S1**  Appendix S1  Click here for additional data file
Genes (16): CCR9, CCR1, CCR7, CX3CR1, CCR3, CXCR5, CCR6, CXCR2, CXCR6, CCR10, CXCR3, CCR4, XCR1, CXCR4, CCR2, CCR5
